Gene lists read by software from the paper's tables and supplementary files (Rummagene). Names were converted to human gene symbols, whatever the organism studied; row order is not kept.

Genes (6): ACTB, FLT1, GAPDH, KDR, NRP1, VEGFA
Column: eurendodj-6-259.nxml--Gene
Caption: VEGFR2 (P=0.0183) significantly increased with respect to the immature apexes group, as shown in **Table 2**  Expression of VEGFA and its receptors in immature vs. mature teethVEGFANRP1VEGFR2VEGFR1ACTBGAPDH

Paper: PMC8842424
